Paper: PMC3546301
Source: Rummagene, which extracts columns of genes from supplementary tables. Genes are given as human symbols even where the study used another organism, and not in the table's order.

Column: fgene-03-00321.nxml--Gene
Caption: were selected from microarray and pathway analyses results. In addition, three genes [interferon-alpha 1 (IFN**A1**]  Primers and probes used to amplify genes evaluated with qPCREPS15EZRGRLF1GZMAIFNA1IL1AIL8IRF1ITGB7JARID2MERTKPYCARDRASGRP1RPL32SLA-DQA1SLA-DRA
Genes (14): IFNA1 GZMA MERTK ARHGAP35 IRF1 JARID2 PYCARD RASGRP1 IL1A ITGB7 EZR RPL32 EPS15 CXCL8
